Paper: PMC9235100
Gene lists read by software from the paper's tables and supplementary files (Rummagene). Names were converted to human gene symbols, whatever the organism studied; row order is not kept.

Column: v1.xml-Table_1-Gene
Genes (6): COL1A2, COL3A1, IL6, MMP14, MMP2, MMP3
